Source: Rummagene, which extracts columns of genes from supplementary tables. Genes are given as human symbols even where the study used another organism, and not in the table's order.

Genes (12): CDK2, GORAB, HUS1, MUS81, RAD1, RAP1B, RIF1, RPA1, SCYL1, SCYL3, TERT, TOP2A
Column: tx300222t.nxml--Unnamed_0
Caption: (in the unadjusted analyses, p = 0.037, after FDR adjustments p = 0.38; Table **4**)  Correlations (Spearman, rs) between Gene Expression and Telomere Length as Well as between Gene Expression and Total Concentrations of Urinary Arsenic MetabolitesagenebSCYL1RPA1RAD1MUS81RIF1HUS1SCYL3CDK2RAP1BGORABTOP2ATERT

Paper: PMC3501147
